Gene lists read by software from the paper's tables and supplementary files (Rummagene). Names were converted to human gene symbols, whatever the organism studied; row order is not kept.

Genes (16): ADH1B CCHCR1 CLSTN3 DSC3 EML4 FFAR1 KRT80 LRRC45 MAP2K2 MRPS16 NIFK PCDH12 SLC16A10 TIGD7 ZNF654 ZSCAN21
Column: pone.0152731.s008.xlsx-S5_Table-Unnamed_1
Caption: **S5 Table**  Loss of function C-terminal minimotifs.(XLSX)  Click here for additional data file

Paper: PMC4822787
